Paper: PMC5257007
Source: Rummagene, which extracts columns of genes from supplementary tables. Genes are given as human symbols even where the study used another organism, and not in the table's order.

Column: pgen.1006537.s011.xlsx-ALL_GENE_DATA-Unnamed_108
Caption: Comprehensive functional annotation of the deduced proteins of F. hepatica Oregon is provided in **S3 Table**  F. hepatica genome summary table.(XLSX)  Click here for additional data file
Genes (2304): A4GALT, AAR2, AARS1, AASDH, AASS, ABCA1, ABCA3, ABCA4, ABCA5, ABCB1, ABCB11, ABCB6, ABCB7, ABCC10, ABCC3, ABCC4, ABCD4, ABCE1, ABCF1, ABCF3, ABCG2, ABHD12, ABL1, ABL2, ABLIM1, ABTB2, ACAA2, ACACA, ACACB, ACAD9, ACADL, ACADSB, ACADVL, ACHE, ACIN1, ACLY, ACP2, ACP6, ACTL6A, ACTR10, ACTR2, ACTR3, ACTR5, ACTR6, ACVR1B, ACVR2A, ACVRL1, ACY1, ADAM10, ADAM17, ADAMTS12, ADAMTS5, ADAMTS9, ADAT2, ADCY1, ADCY9, ADGRA2, ADO, ADPGK, ADPRS, ADRA2C, AEBP2, AEN, AFDN, AFG1L, AFMID, AGA, AGL, AGRN, AGXT, AHI1, AIFM1, AIMP1, AIP, AJUBA, AK3, AK6, AK9, AKT1, ALDH18A1, ALDH9A1, ALG1, ALG10, ALG11, ALG12, ALG13, ALG14, ALG2, ALG3, ALG5, ALG6, ALG8, ALG9, ALKBH6, ALKBH8, ALX4, ALYREF, AMBRA1, AMFR, ANAPC11, ANKRD17, ANKRD28, ANKRD42, ANO10, ANO7, ANP32E, ANPEP, ANXA13, AOC1, AP1B1, AP1G1, AP2M1, AP2S1, AP3D1, APAF1, APC, APC2, APEH, APEX1, APEX2, APPL1, APRT, AQP3, AQP9, AQR, ARAF, ARF1, ARF6, ARFGEF3, ARFRP1, ARHGAP1, ARHGEF7, ARID2, ARIH1, ARIH2, ARL1, ARL13B, ARL2, ARL2BP, ARL3, ARL5B, ARL6, ARNT, ARPC2, ARPC3, ARPC4, ARPC5, ASAH2, ASB13, ASCC1, ASCC3, ASIC5, ASPG, ASPM, ATAT1, ATE1, ATG16L1, ATG3, ATG5, ATG7, ATM, ATP13A1, ATP13A2, ATP1B1, ATP2A1, ATP2A2, ATR, ATRX, AUH, AURKA, AXIN1, B3GALT1, B3GAT3, B4GALT2, B4GALT3, B4GALT7, B9D1, B9D2, BACE2, BAG1, BAIAP3, BAK1, BAP1, BARD1, BAX, BAZ1B, BBS2, BBS4, BBS7, BCAP31, BCAR1, BCAS2, BCHE, BCKDHA, BCKDHB, BCKDK, BECN1, BEST2, BEST4, BET1, BICD1, BIRC5, BIRC6, BLM, BMPR1A, BMPR1B, BMS1, BPHL, BPTF, BRAF, BRAP, BRCA2, BRD3, BRD8, BRF1, BRPF1, BSG, BTAF1, BTBD10, BTBD9, BUB3, BUD13, BUD23, BUD31, C1GALT1, C2CD3, CAB39, CACNA1D, CACNA1E, CACNA2D1, CACNA2D3, CACNB2, CAD, CALR, CAMK1, CAMK2B, CAMK4, CAND1, CANX, CAPN1, CAPN6, CAPN9, CAPRIN2, CAPZB, CARNMT1, CARS1, CASC3, CASK, CASP7, CBL, CBLL1, CBR1, CBX8, CC2D2A, CCDC102A, CCDC6, CCDC61, CCDC77, CCKAR, CCNB1, CCNB1IP1, CCNC, CCNH, CCT2, CCT3, CCT4, CCT5, CCT6A, CCT7, CCT8, CD151, CD200, CD36, CD63, CD9, CDC16, CDC20, CDC23, CDC27, CDC37, CDC40, CDC42, CDC5L, CDC6, CDC7, CDH1, CDH23, CDK1, CDK10, CDK13, CDK16, CDK18, CDK20, CDK5, CDK5R1, CDK6, CDK7, CDK9, CDKAL1, CELF1, CELSR2, CEP104, CEP120, CEP135, CEP152, CEP162, CEP164, CEP290, CEP41, CEP72, CEP83, CEP97, CERT1, CETN1, CETN2, CETN3, CFL1, CFP, CGN, CHAF1A, CHAF1B, CHAT, CHD1, CHD4, CHD7, CHEK2, CHERP, CHFR, CHL1, CHMP1A, CHMP2A, CHMP4A, CHMP5, CHORDC1, CHPT1, CHRAC1, CHRNA1, CHRNA3, CHRNA6, CHRNA7, CIT, CKAP5, CLASRP, CLCN7, CLEC16A, CLIP1, CLIP2, CLK1, CLN3, CLNS1A, CLP1, CLTA, CLTC, CLYBL, CMKLR1, CMPK1, CMTR1, CNDP2, CNGA3, CNGB1, CNOT1, CNOT10, CNOT2, CNOT3, CNOT4, CNOT6, CNTN3, CNTNAP2, CNTRL, COA7, COASY, COPA, COPB1, COPB2, COPE, COPG1, COPS2, COPS3, COPS4, COPS5, COQ2, COQ3, COQ4, COQ5, COQ6, COQ7, COX10, COX11, COX15, COX18, COX19, COX5A, COX6A1, COX6B1, CPAP, CPD, CPEB1, CPN1, CPOX, CPSF1, CPSF2, CPSF3, CPT2, CRBN, CREB3, CREM, CROCC, CS, CSE1L, CSNK1D, CSNK2B, CSPG4, CSPP1, CSTF1, CSTF2, CSTF3, CTDNEP1, CTDP1, CTH, CTNNB1, CTNNBL1, CTNS, CTR9, CTSA, CTSB, CTSF, CTSK, CTSL, CTTN, CTU1, CUBN, CUL1, CUL2, CUL3, CUL5, CWC15, CWC22, CWC27, CXCR3, CXCR5, CXXC1, CYC1, CYCS, DAD1, DAP3, DAPK1, DARS1, DAW1, DBH, DBP, DBR1, DCAF1, DCAF11, DCAF12, DCAF13, DCAF6, DCAF7, DCAF8, DCC, DCLRE1A, DCP1B, DCP2, DCPS, DCTN1, DCTN2, DCTN3, DCTN4, DCTN5, DCTN6, DDB1, DDC, DDHD1, DDI1, DDO, DDR1, DDR2, DDX1, DDX10, DDX11, DDX17, DDX18, DDX19B, DDX20, DDX21, DDX23, DDX24, DDX25, DDX27, DDX31, DDX39B, DDX3X, DDX41, DDX42, DDX46, DDX47, DDX49, DDX5, DDX52, DDX55, DDX56, DDX6, DEGS1, DEK, DGAT2, DHDDS, DHODH, DHPS, DHRS1, DHRS12, DHX15, DHX16, DHX35, DHX36, DHX37, DHX38, DHX8, DHX9, DICER1, DIRAS2, DIS3L, DIS3L2, DLAT, DLD, DLG1, DLST, DMAP1, DMD, DMRT2, DMRT3, DNA2, DNAAF1, DNAAF11, DNAAF2, DNAAF3, DNAAF4, DNAI1, DNAI2, DNAI7, DNAJA1, DNAJB11, DNAJB12, DNAJB13, DNAJB6, DNAJC1, DNAJC11, DNAJC12, DNAJC13, DNAJC17, DNAJC2, DNAJC21, DNAJC25, DNAJC27, DNAJC28, DNAJC3, DNAJC5, DNAJC7, DNAJC8, DNAJC9, DNAL1, DNAL4, DNASE2, DNM1, DNM1L, DNMBP, DNPEP, DOCK4, DOHH, DOT1L, DPAGT1, DPF2, DPH2, DPH5, DPH6, DPH7, DPM1, DPP4, DPP8, DPY30, DPYD, DPYS, DPYSL2, DPYSL5, DRC1, DRD1, DRD3, DRD4, DSCAM, DST, DSTYK, DUS2, DUS3L, DUS4L, DUSP12, DUSP5, DVL1, DYRK1A, DYSF, EBF1, EBNA1BP2, ECE1, ECH1, ECHS1, ECI2, ECPAS, ECSIT, EDC3, EDEM1, EDEM2, EDEM3, EDF1, EEF1A1, EEF1B2, EEF1G, EEF2, EEF2K, EFTUD2, EGFR, EGR1, EHD1, EIF1, EIF2A, EIF2AK3, EIF2AK4, EIF2B1, EIF2B2, EIF2B4, EIF2B5, EIF2D, EIF2S1, EIF2S2, EIF2S3, EIF3A, EIF3B, EIF3C, EIF3D, EIF3E, EIF3F, EIF3G, EIF3H, EIF3I, EIF3J, EIF3K, EIF3L, EIF4A3, EIF4EBP1, EIF4ENIF1, EIF4G1, EIF5, EIF5A, EIF6, ELK3, ELL, ELOA, ELOB, ELOC, ELOVL4, ELOVL7, ELP1, ELP2, ELP3, ELP4, EMG1, ENDOG, ENDOU, ENPP5, ENTPD4, ENY2, EP300, EP400, EPB41, EPHA4, EPHB2, EPRS1, EPS15, ERBB4, ERC1, ERCC3, ERCC4, ERCC5, ERCC6, ERI1, ERI2, ERLEC1, ERN1, ERO1B, ERP44, ESS2, ETF1, ETFDH, ETHE1, ETV4, EXO1, EXOC2, EXOC3, EXOC4, EXOSC1, EXOSC10, EXOSC3, EXOSC4, EXOSC7, EXOSC8, EXOSC9, EXT1, EXT2, EXTL3, EZH2, FAAH, FABP3, FADS1, FADS2, FAF2, FAHD1, FAN1, FANCD2, FANCI, FANCM, FARP2, FARSA, FARSB, FAT4, FBXL16, FBXL4, FBXO16, FBXO28, FBXO36, FBXO8, FBXW7, FCF1, FDPS, FDXR, FEN1, FER, FERMT2, FGFR1, FHL2, FIP1L1, FKBP1A, FLAD1, FLCN, FLI1, FLNA, FLVCR1, FNTA, FOLR1, FOXA2, FOXJ1, FOXO1, FOXO3, FOXRED1, FPGS, FRA10AC1, FRG1, FRK, FTH1, FTL, FTSJ1, FUCA1, FURIN, FUT8, FXN, FYN, FZD4, G6PC1, G6PD, GAA, GABARAP, GABPA, GABPB1, GAK, GALK2, GANAB, GAPDH, GAR1, GATA2, GATM, GBA2, GBF1, GCDH, GCH1, GCLC, GCNT1, GCNT2, GCNT3, GEMIN5, GEN1, GFI1, GFUS, GINS1, GINS2, GINS3, GINS4, GIPR, GK5, GLB1, GLCE, GLDC, GLG1, GNA12, GNAO1, GNAQ, GNAS, GNB1, GNB5, GNPNAT1, GOLPH3, GOT1, GOT2, GPAA1, GPATCH1, GPCPD1, GPD1, GPHN, GPI, GPKOW, GPR34, GPS1, GPSM1, GPSM2, GPT, GRIK2, GRIK3, GRIK4, GRIK5, GRIN1, GRIN2B, GRWD1, GSK3B, GSN, GTF2B, GTF2H5, GTPBP4, GUCY2F, GYG1, GYS1, H2BC21, HACL2, HADH, HADHA, HADHB, HARS1, HASPIN, HAT1, HBS1L, HCN2, HCRTR2, HDAC10, HDAC3, HDAC6, HDAC7, HDAC8, HEATR1, HECTD1, HECW1, HELQ, HERC4, HFM1, HGS, HIBCH, HIP1, HIRA, HLCS, HLF, HMGB1, HMGCR, HNF4G, HNRNPC, HNRNPK, HNRNPL, HNRNPUL1, HOMER1, HOOK3, HOXA7, HPD, HPGDS, HRAS, HS2ST1, HSD17B10, HSD17B12, HSF1, HSP90AB1, HSPA4, HSPA5, HSPB2, HSPB3, HSPB7, HSPBAP1, HSPG2, HTATIP2, HTATSF1, HTR2A, HTR7, HTRA1, HTRA2, HTT, HUWE1, HYDIN, HYOU1, IARS1, ICMT, ID2, IDH1, IFT122, IFT140, IFT172, IFT20, IFT22, IFT25, IFT27, IFT38, IFT46, IFT52, IFT54, IFT56, IFT57, IFT74, IFT80, IFT81, IFT88, IGBP1, IK, IL1RAPL1, ILF2, ILF3, ILK, IMMT, IMP3, IMP4, ING3, ING4, INHA, INO80, INO80C, INPP1, INPP4A, INSR, INTS11, INTS2, INTS3, INTS4, INTS6, INTS7, INTS9, IPPK, IRF2, ISL1, IST1, ISY1, ITCH, ITGA6, ITGB1, ITGB2, ITPA, ITPR1, IVD, JADE1, JMJD6, JUP, KARS1, KAT2B, KAT5, KAT6A, KAT6B, KAT8, KATNA1, KATNB1, KCNA3, KCNA6, KCNAB2, KCND3, KCNH1, KCNH2, KCNH4, KCNH6, KCNH7, KCNH8, KCNK4, KCNMA1, KCNN2, KDM1A, KDM1B, KDM6A, KDM7A, KDM8, KEAP1, KIDINS220, KIF11, KIF22, KIF23, KIFC1, KIN, KLC1, KLF1, KLHL10, KLHL12, KLHL17, KLHL18, KLHL20, KLHL29, KLK15, KMT2A, KMT2C, KMT2E, KMT5A, KPNA2, KPNB1, KRI1, KRR1, KSR2, KYNU, LACTB, LAMB1, LAMC1, LARGE1, LARP1, LARP7, LARS1, LBR, LCLAT1, LEMD3, LEO1, LETM1, LGMN, LHX1, LIG1, LIG3, LIG4, LIMK1, LIMK2, LIPA, LIPE, LIPT1, LITAF, LLGL1, LMAN2, LMLN, LMNB1, LMX1A, LONP1, LPCAT3, LRP1, LRP2, LRRC49, LRRCC1, LRSAM1, LSM2, LSM3, LSM4, LSM5, LSM7, LTA4H, LYPLA2, LYRM7, MAGI1, MAGOH, MAK, MAN2B1, MAP2, MAP2K1, MAP2K4, MAP2K7, MAP3K1, MAP3K12, MAP3K5, MAP4K3, MAP9, MAPK15, MAPKAPK3, MARF1, MARK1, MASTL, MAU2, MBD2, MBD5, MBNL1, MBOAT7, MBTPS1, MCM2, MCM3, MCM4, MCM5, MCM6, MCM7, MCM8, MCM9, MCOLN3, MDH1, MDH2, MDN1, MECOM, MECR, MED12, MED13, MED14, MED18, MED23, MED31, MED4, MED7, MEF2A, MEF2D, MEIS2, MELK, MEN1, MEPCE, METTL16, MFAP1, MGAT1, MGAT2, MGAT5, MIB1, MICOS10, MID2, MINK1, MINPP1, MIPEP, MKS1, MLH1, MLH3, MLX, MMAB, MMACHC, MMP17, MMP24, MMP9, MMS19, MMUT, MNAT1, MNX1, MOCS1, MOCS2, MOGAT2, MOGS, MORF4L1, MPDU1, MPDZ, MPV17, MRE11, MRM1, MRPL37, MRPL38, MRPL39, MRPL40, MRPL45, MRPL47, MRPL49, MRPL51, MRPL58, MRPS18B, MRPS22, MRPS24, MRPS31, MRPS33, MRPS35, MRTO4, MSH2, MSH4, MSH6, MSMB, MTFMT, MTHFD1, MTHFS, MTMR14, MTMR9, MTOR, MTRR, MUTYH, MVD, MVP, MYLIP, MYO10, MYO15A, MYO5A, N4BP2, NAA20, NAA25, NAE1, NAF1, NAGA, NAGK, NAMPT, NANOS1, NAP1L1, NAPA, NARS1, NASP, NAT10, NAV2, NAXD, NCALD, NCAPH, NCBP1, NCK1, NCKAP1, NCOR1, NDST2, NDUFA10, NDUFA13, NDUFA6, NDUFA8, NDUFAB1, NDUFAF1, NDUFAF5, NDUFAF6, NDUFAF7, NDUFB10, NDUFB5, NDUFB6, NDUFB9, NDUFS1, NDUFS2, NDUFS6, NDUFS7, NDUFV1, NDUFV2, NEDD4, NEDD4L, NEDD8, NELFA, NELFB, NEUROD1, NEUROD4, NEUROG1, NF1, NF2, NFASC, NFAT5, NFIL3, NFX1, NFYA, NFYB, NFYC, NGDN, NGEF, NHERF2, NHP2, NIM1K, NIT2, NKX2-1, NKX2-2, NKX2-5, NKX3-2, NKX6-1, NLK, NMBR, NMD3, NNT, NOB1, NOCT, NOG, NOP10, NOP2, NOP56, NOP58, NOSIP, NOTCH1, NPC1, NPC1L1, NPC2, NPEPPS, NPHP1, NPHP4, NPLOC4, NPR1, NR1D2, NR2C2, NR2E3, NR2F1, NR2F6, NR4A2, NR5A1, NRBP1, NRDC, NRG1, NSA2, NSD2, NSD3, NSF, NSUN2, NSUN5, NTMT1, NTN1, NTPCR, NUDT1, NUDT14, NUDT19, NUDT21, NUDT8, NUDT9, NUMBL, NUP107, NUP153, NUP155, NUP205, NUP210, NUP35, NUP50, NUP54, NUP62, NUP93, NUP98, OGA, OGDH, OGG1, OGT, OLA1, OPA1, OPN4, OPRK1, ORAI1, ORC1, ORC2, ORC3, ORC4, ORC5, OSGEP, OTUB1, OTUD4, OTUD5, OTX2, OXTR, P2RX4, P2RX5, P4HB, PABPN1, PAF1, PAK1, PAK1IP1, PAK3, PAK5, PAM, PAM16, PAPPA2, PAPSS1, PARD3, PARG, PARK7, PASK, PATJ, PATL1, PAX6, PAX8, PAXIP1, PBRM1, PBX1, PBX2, PBX3, PC, PCCA, PCCB, PCF11, PCGF3, PCLO, PCNA, PCNT, PCSK1, PCSK2, PCSK5, PCSK6, PCYOX1, PCYT1A, PDCD10, PDCD11, PDCD4, PDCD5, PDCD6IP, PDE12, PDE2A, PDE4A, PDE6D, PDE7A, PDHA1, PDHB, PDHX, PDIA3, PDIA4, PDIA6, PDP1, PDPK1, PDSS1, PELO, PEPD, PFDN2, PFKFB1, PFKFB2, PGAM5, PGD, PGLS, PGM2, PGM3, PGP, PHB1, PHC2, PHF5A, PHKG1, PHRF1, PI4KB, PIAS1, PIF1, PIGA, PIGC, PIGF, PIGG, PIGK, PIGL, PIGM, PIGN, PIGO, PIGS, PIGT, PIGU, PIGV, PIGZ, PIK3R4, PIKFYVE, PIM1, PIN1, PIN4, PINK1, PINX1, PITRM1, PITX2, PKD2, PKD2L2, PKN1, PLA2G15, PLA2G6, PLAA, PLCG1, PLCL2, PLEKHA8, PLK1, PLK3, PLK4, PLOD2, PLOD3, PLRG1, PLS3, PMPCA, PMPCB, PMS1, PMS2, PNKP, POC5, POLA1, POLA2, POLD1, POLD2, POLDIP2, POLE, POLE3, POLG, POLH, POLK, POLQ, POLR2A, POLR2B, POLR2C, POLR2D, POLR2E, POLR2H, POLR2J, POLR2K, POLR3A, POLR3B, POLR3G, POLR3H, POLR3K, POLRMT, POMP, POP1, POP5, POR, PPCDC, PPCS, PPEF1, PPIB, PPIF, PPIG, PPIH, PPIL1, PPIL2, PPIL4, PPM1B, PPME1, PPOX, PPP1R10, PPP1R11, PPP1R12A, PPP1R16B, PPP1R37, PPP1R3A, PPP1R42, PPP1R7, PPP1R8, PPP1R9B, PPP2R3A, PPP4C, PPP4R2, PPP5C, PPP6C, PPP6R2, PPP6R3, PPWD1, PQBP1, PRCC, PRCP, PRDX1, PREP, PRKAA2, PRKCA, PRKCB, PRKCE, PRKCI, PRKCQ, PRKCSH, PRKD1, PRKG1, PRKN, PRLHR, PRMT1, PRMT3, PRMT5, PRMT7, PRP4K, PRPF19, PRPF3, PRPF31, PRPF38A, PRPF38B, PRPF39, PRPF4, PRPF6, PRPF8, PRSS12, PRSS8, PRUNE1, PSAP, PSD, PSEN1, PSMA1, PSMA2, PSMA3, PSMA4, PSMA5, PSMA6, PSMA7, PSMB1, PSMB2, PSMB3, PSMB4, PSMB5, PSMB7, PSMC1, PSMC2, PSMC3, PSMC3IP, PSMC4, PSMC5, PSMC6, PSMD1, PSMD10, PSMD11, PSMD12, PSMD13, PSMD14, PSMD2, PSMD3, PSMD4, PSMD6, PSMD7, PSMD8, PSMD9, PSME3, PSME4, PSMF1, PSMG2, PSTK, PTBP1, PTBP2, PTCH1, PTDSS1, PTDSS2, PTEN, PTF1A, PTH2, PTK2, PTK7, PTP4A2, PTPA, PTPN1, PTPN11, PTPN23, PTPN4, PTPN6, PTPN9, PTPRD, PTPRF, PTPRG, PTPRN, PTPRQ, PTPRR, PTPRS, PUDP, PUF60, PUM3, PWP2, PXDN, PXN, PYM1, QKI, QPCT, QTRT2, RAB10, RAB11B, RAB14, RAB18, RAB1A, RAB27A, RAB27B, RAB2A, RAB2B, RAB35, RAB39B, RAB4B, RAB5A, RAB6A, RAB7A, RAB8A, RAB8B, RABEP1, RABGGTA, RABGGTB, RABL3, RAC1, RACGAP1, RACK1, RAD1, RAD17, RAD50, RAD51C, RAD54B, RAD54L, RAD54L2, RAD9A, RAE1, RALA, RAN, RANBP1, RANBP2, RANBP3, RANGAP1, RAP1A, RAP1B, RAPGEF1, RAPGEF2, RAPGEF4, RARS1, RASAL2, RASD2, RASEF, RASGRF1, RASL10B, RAX, RBBP4, RBBP5, RBBP6, RBL1, RBM15, RBM17, RBM22, RBM25, RBM26, RBM27, RBM28, RBM39, RBM4, RBM8A, RBMX2, RBPJ, RBSN, RBX1, RCAN2, RCC1, RCE1, RDH12, RDH14, RDX, RECK, RECQL, RECQL4, RECQL5, REM1, RET, REV1, RFC1, RFK, RFT1, RFWD3, RFXAP, RGL1, RHOA, RHOB, RHOT1, RHOU, RICTOR, RIF1, RIMBP2, RIMS2, RIOK2, RIOX1, RNASEH2A, RNASEH2B, RNF11, RNF113A, RNF121, RNF13, RNF139, RNF144A, RNF146, RNF170, RNF20, RNF5, RNPC3, RNPS1, ROCK1, ROR1, ROS1, RP2, RPA1, RPA2, RPF1, RPF2, RPGRIP1L, RPH3AL, RPN1, RPN2, RRM1, RRM2, RRP12, RRP8, RRP9, RRS1, RSF1, RSKR, RSL1D1, RSPH1, RSPH4A, RSPH9, RTCA, RTCB, RTEL1, RTF1, RTRAF, RUVBL1, RUVBL2, RYK, RYR2, RYR3, SAE1, SAMM50, SAP18, SARNP, SART1, SASS6, SAV1, SBDS, SCAF8, SCARB2, SCLY, SCML2, SCNN1A, SCNN1B, SCNN1G, SCRIB, SCRT1, SCYL1, SCYL2, SDCBP, SDHA, SDHB, SDHD, SDR16C5, SEC13, SEC24B, SEC61A1, SEC61G, SEC62, SEC63, SELENOI, SEMA3B, SEMA3F, SENP6, SENP8, SEPSECS, SET, SETD2, SETDB1, SETMAR, SF3A1, SF3A2, SF3A3, SF3B1, SF3B2, SF3B3, SF3B4, SF3B5, SF3B6, SFRP2, SGF29, SGK1, SGK3, SGPL1, SGTA, SH2D4A, SHANK2, SHC1, SHOC2, SHPRH, SIAH1, SIK2, SIL1, SIM2, SIN3A, SIPA1L2, SIRT1, SIRT2, SIRT3, SIRT4, SIRT5, SIRT6, SIRT7, SIX1, SIX4, SKIC2, SKIC8, SKP1, SLBP, SLC12A9, SLC16A11, SLC16A12, SLC17A9, SLC18A3, SLC1A2, SLC1A3, SLC22A2, SLC24A4, SLC25A1, SLC25A10, SLC25A11, SLC25A19, SLC25A26, SLC25A27, SLC25A3, SLC25A32, SLC25A38, SLC25A42, SLC25A44, SLC25A46, SLC26A5, SLC26A6, SLC2A1, SLC2A3, SLC2A8, SLC30A1, SLC30A2, SLC30A6, SLC30A9, SLC33A1, SLC35A4, SLC35B1, SLC35B2, SLC35C1, SLC35H1, SLC37A3, SLC37A4, SLC39A10, SLC39A6, SLC39A7, SLC3A1, SLC48A1, SLC4A10, SLC52A3, SLC5A3, SLC5A7, SLC5A9, SLC6A2, SLC6A3, SLC6A4, SLC7A1, SLC7A2, SLC7A4, SLC7A5, SLC7A6, SLC8B1, SLC9A2, SLC9A3, SLIT2, SLIT3, SLK, SLU7, SMAD1, SMAD4, SMAD5, SMAD6, SMARCA5, SMARCAD1, SMARCAL1, SMARCB1, SMARCE1, SMC1A, SMC2, SMC3, SMC4, SMG1, SMG5, SMG6, SMG7, SMG9, SMNDC1, SMO, SMPD2, SNAP23, SNAP25, SNAPC3, SND1, SNF8, SNIP1, SNRK, SNRNP200, SNRNP27, SNRNP35, SNRNP40, SNRNP70, SNRPA1, SNRPB2, SNRPD1, SNRPD2, SNRPF, SNRPG, SNU13, SNUPN, SNW1, SNX13, SOD1, SOD3, SORT1, SP1, SP8, SPCS1, SPCS2, SPDEF, SPG21, SPG7, SPHK1, SPOP, SPPL3, SPR, SPTA1, SPTB, SRCAP, SREBF1, SREK1, SRP14, SRP19, SRP54, SRP68, SRP72, SRP9, SRPK2, SRPRA, SRPRB, SRRM1, SRRM2, SRSF2, SRSF7, SSNA1, SSPN, SSR2, SSR3, SSRP1, STAM, STAMBP, STIP1, STK11, STK16, STK33, STK36, STK38, STOM, STRADB, STRAP, STUB1, STX16, STX18, STX1A, STX5, STX6, STXBP1, STXBP5, SUFU, SUGP1, SUOX, SUPT5H, SUPT6H, SURF1, SUZ12, SYF2, SYK, SYMPK, SYNE1, SYT1, SYVN1, TACR3, TADA2A, TADA2B, TAF1, TAF11, TAF13, TAF2, TAF3, TAF4, TAF5, TAF6, TAF7, TAF9, TAMM41, TARS1, TASP1, TBC1D5, TBCB, TBCCD1, TBCK, TBL3, TBP, TBX1, TBX18, TBX2, TBX20, TBX4, TCERG1, TCF15, TCF7L1, TCF7L2, TCHP, TCP1, TCTN2, TDP2, TDRD3, TEC, TECR, TEKT1, TEKT2, TEKT3, TEKT4, TENT2, TEP1, TESK1, TFAP2C, TFAP2D, TFAP4, TFB1M, TFCP2, TFDP1, TFG, TGFBR1, TGS1, TH, THBS1, THOC1, THOC2, THOC3, THOC5, THOC7, THOP1, THRAP3, THRB, TIA1, TIMM10, TIMM17A, TIMM22, TIMM23, TIMM50, TIPIN, TIPRL, TJP1, TLL2, TM9SF3, TMEM17, TMEM231, TMEM70, TMOD1, TMPRSS7, TNK2, TNKS, TNPO1, TNS1, TOB1, TOMM22, TOMM40, TONSL, TOP1, TOP2A, TOP3A, TOPBP1, TOPORS, TP53RK, TPCN2, TPI1, TPM1, TPP2, TPR, TRAF4, TRAK1, TRAM1, TRAP1, TRDMT1, TREX1, TRHR, TRIAP1, TRIM37, TRIO, TRIP12, TRMT1, TRMT10A, TRMT11, TRMT44, TRMT5, TRMT61A, TRPA1, TRPC3, TRPC4, TRPC6, TRPM1, TRPM2, TRPM3, TRPM8, TRPT1, TRRAP, TSEN2, TSG101, TSPAN33, TSPAN5, TSPAN6, TSPO, TSR1, TSR3, TTBK2, TTC19, TTC21B, TTK, TTLL1, TTLL12, TTLL2, TTLL4, TTLL5, TTLL7, TTLL9, TTN, TUBB, TUBD1, TUBE1, TUBG1, TUBGCP2, TUBGCP3, TUBGCP4, TUBGCP6, TWIST1, TWNK, TXNL4A, TYR, U2AF2, UAP1, UBA1, UBA3, UBA5, UBA6, UBC, UBE2A, UBE2C, UBE2F, UBE2G1, UBE2G2, UBE2H, UBE2I, UBE2J1, UBE2J2, UBE2K, UBE2M, UBE2N, UBE2O, UBE2Q1, UBE2S, UBE2V1, UBE2Z, UBE3A, UBE3B, UBE3C, UBE4A, UBE4B, UBL5, UBLCP1, UBR1, UBR2, UBR3, UBR4, UBR5, UBR7, UBXN6, UCHL3, UCHL5, UFD1, UGCG, UGDH, UGP2, ULK4, UMPS, UNG, UPF1, UPF2, UPF3A, UQCC1, UQCRFS1, URI1, USE1, USP14, USP30, USP39, USP47, USP7, UTP11, UTP20, UTP23, VAC14, VAMP2, VARS1, VAV1, VCL, VCP, VKORC1, VPS13B, VPS13D, VPS25, VPS28, VPS35, VPS36, VPS4A, VPS72, VSX2, VTA1, WARS1, WAS, WASHC3, WBP1, WBP11, WBP4, WDHD1, WDR19, WDR35, WDR36, WDR48, WDR5, WDR81, WDR82, WDR83, WDTC1, WEE1, WNT1, WNT11, WNT2, WWP1, WWP2, XAB2, XPA, XPC, XPO1, XPO5, XPO7, XPOT, XRCC1, XRN1, XRN2, XYLT2, YAF2, YAP1, YARS1, YBX1, YBX3, YJU2B, YLPM1, YWHAE, ZAP70, ZCCHC8, ZCRB1, ZFHX3, ZFR, ZFYVE1, ZFYVE9, ZIC2, ZIC4, ZMAT5, ZNF830, ZNHIT1, ZRANB1, ZSWIM2
